Paper: PMC3269723
Source: Rummagene, which extracts columns of genes from supplementary tables. Genes are given as human symbols even where the study used another organism, and not in the table's order.

Column: ijms-13-00828.nxml--Gene_name; ijms-13-00828.pdf-0-Unnamed_0
Caption: CDK4, CDK6, p16, p21 and p27 gene sequences reported in GenBank and chemically synthesized (**Table 1**)  Characteristic of primers used for Real-time PCR amplificationCyclin ACyclin D1Cyclin ECDK2CDK4CDK6P16P21P27
Genes (5): CDKN2A CDK4 CDK6 CDK2 IFI27
